Paper: PMC5752449
Source: Rummagene, which extracts columns of genes from supplementary tables. Genes are given as human symbols even where the study used another organism, and not in the table's order.

Column: oncotarget-08-108355.nxml--GENE_SYMBOL
Caption: four related-disease genes above, we calculated the intersection of the four sets and obtain **3**  The shared genes related to the four diseasesARPC5LB2MC20orf24CCDC127CDC25BCLEC10ACLPPCTSZCYBADNAJB11EEF1GEPHB2FEM1CGGHKIAA1967MAN2B1MARCH1MICU1MIFMRASNR1H3NXT1PDCD7PGAM1PPDPFPREPLRNASET2RWDD1SDF2L1SLC43A1TGFB1TREM2ZP3
Genes (33): ARPC5L B2M CCAR2 CCDC127 CDC25B CLEC10A CLPP CTSZ CYBA DNAJB11 EEF1G EPHB2 FEM1C GGH MAN2B1 MARCHF1 MICU1 MIF MRAS NR1H3 NXT1 PDCD7 PGAM1 PPDPF PREPL RAB5IF RNASET2 RWDD1 SDF2L1 SLC43A1 TGFB1 TREM2 ZP3
